Paper: PMC10920378 (part 2 of 2)
Source: Rummagene, which extracts columns of genes from supplementary tables. Genes are given as human symbols even where the study used another organism, and not in the table's order.

Column: mmc5.xlsx-Table_S1-3_B_cells_DEG-gene
Genes (740): A1BG, ABRACL, ACADVL, ACAP1, ACTB, ACTG1, ACTR3, ADAM28, ADAR, ADGRE5, AHNAK, AKAP13, AKAP9, AKR1B1, ALG13, ALOX5AP, AMD1, ANAPC11, ANAPC16, ANKRD11, ANKRD12, ANP32B, ANXA5, ANXA6, AP1S2, AP3S1, APP, AREG, ARF4, ARGLU1, ARHGAP15, ARHGDIB, ARID5A, ARID5B, ARL4A, ARL4C, ARL5A, ARL6IP5, ARLN, ARPC1B, ARPC2, ARPC3, ARPC4, ARPC5L, ATP1B3, ATP5F1D, ATP5F1E, ATP5MC2, ATP5ME, ATP5MJ, ATP6V0B, ATP6V0E1, ATP6V1G1, ATRAID, ATRX, B2M, B4GALT1, BAG1, BANK1, BAX, BAZ1A, BBLN, BCAS2, BCAS4, BCL11A, BCL2A1, BCLAF1, BIN1, BIRC3, BLNK, BLOC1S1, BLOC1S2, BRD2, BRD4, BRK1, BSG, BST2, BTF3, BTG1, BTG2, BTK, C11orf58, C12orf57, C12orf75, C19orf53, CACYBP, CALHM6, CALM1, CALR, CANX, CAP1, CAPZA1, CASP4, CCDC50, CCDC69, CCDC85B, CCNL1, CCR7, CD164, CD19, CD22, CD24, CD37, CD40, CD44, CD48, CD52, CD53, CD55, CD59, CD63, CD68, CD69, CD72, CD74, CD79A, CD79B, CD83, CDKN1A, CELF2, CFLAR, CHCHD2, CHI3L2, CHLSN, CHMP4A, CHURC1, CKS2, CLEC2D, CLIC1, CLIC3, CLK1, CLNS1A, CMTM6, CNN2, CNPY2, CNPY3, COMMD6, COPZ1, CORO1A, COX4I1, COX7C, CRELD2, CREM, CRIP1, CSK, CST3, CSTB, CTSB, CTSC, CTSD, CXCR4, CXXC5, CYB561A3, CYB5A, CYBA, CYBC1, CYCS, CYRIB, CYTIP, DBI, DBNL, DCK, DDIT4, DDOST, DDX17, DDX21, DDX24, DDX3X, DERL3, DGUOK, DNAJA1, DNAJB1, DNAJB6, DOCK8, DRAP1, DSTN, DUSP1, DUSP2, DUSP5, EAF2, EEF1A1, EEF1D, EIF1, EIF1AY, EIF2AK2, EIF2S3, EIF3E, EIF3G, EIF3H, EIF3L, EIF4A1, EIF4A2, EIF4A3, EIF5, ELF1, EML4, EMP3, EPC1, EPSTI1, ERGIC3, ERLEC1, ERP29, EVI2B, EVL, EZR, FAM133B, FAU, FCER1G, FCER2, FCGRT, FCMR, FCRLA, FKBP11, FKBP2, FMNL1, FOS, FOSB, FOXP1, FTH1, FTL, FUS, G3BP2, GADD45B, GAPT, GDI2, GLIPR1, GMFG, GNAI2, GPBP1, GPR183, GPSM3, GPX1, GRB2, GRN, GSTP1, GUK1, GYPC, GZMB, H1-2, H2AZ1, H3-3B, H4C3, HCLS1, HCST, HDLBP, HERPUD1, HINT1, HLA-A, HLA-B, HLA-DMA, HLA-DMB, HLA-DOB, HLA-DPA1, HLA-DPB1, HLA-DQA1, HLA-DQA2, HLA-DQB1, HLA-DRA, HLA-DRB1, HLA-DRB5, HLA-E, HMGA1, HMGB2, HMGN1, HMGN2, HMGN3, HNRNPA1, HNRNPA2B1, HNRNPF, HNRNPUL1, HOPX, HSBP1, HSP90AA1, HSP90AB1, HSP90B1, HSPA1A, HSPA1B, HSPA5, HSPA8, HSPB1, HSPD1, HSPE1, HSPH1, HVCN1, IDI1, IDS, IFI16, IFI27, IFI44L, IFI6, IFITM2, IFITM3, IFRD1, IGBP1, IKZF1, IKZF3, IL16, ILF3, INPP5D, IQGAP1, IRF1, IRF2BP2, IRF4, IRF7, IRF8, IRF9, ISCU, ISG15, ISG20, ITM2C, JAK1, JCHAIN, JUN, JUNB, JUND, KDELR2, KDM6B, KIF5B, KLF6, KRT18, LAMTOR2, LAMTOR5, LAPTM5, LAT2, LBH, LDHB, LGALS1, LILRA4, LIMD2, LITAF, LMAN1, LMNA, LRPAP1, LRRFIP1, LSM10, LSM2, LSM3, LSM7, LSM8, LTB, LUC7L3, LY6E, LY86, LY9, LYL1, LYN, LYSMD2, MANF, MAP1LC3B, MAP2K3, MAP3K8, MARCKSL1, MBD4, MCL1, MDK, MDM4, MEAF6, MEF2C, MGST3, MICOS10, MIDN, MIF, MLEC, MOB1A, MPHOSPH8, MRPL18, MRPL41, MRPL51, MRPL54, MRPL57, MS4A1, MT-ATP6, MT-CO1, MT-CO2, MT-CO3, MT-CYB, MT-ND1, MT-ND3, MT-ND4, MT2A, MTDH, MTPN, MX1, MYADM, MYCBP2, MYDGF, MYL12A, MZB1, N4BP2L1, N4BP2L2, NAA38, NACA, NAPSA, NCF1, NDUFA3, NDUFA6, NDUFB3, NDUFC1, NDUFC2, NDUFS6, NDUFS8, NEDD8, NENF, NFKBID, NIBAN3, NME1, NOP10, NOP53, NOP56, NPC2, NPM1, NR3C1, NR4A1, NR4A2, NR4A3, NSA2, NT5C3A, NUCB2, ODC1, OFD1, ORAI2, OS9, OST4, OSTC, P4HB, PARK7, PARP1, PCM1, PCSK7, PDCD6, PDIA4, PDIA6, PDLIM1, PFDN5, PGC, PGLS, PHACTR1, PHB1, PHB2, PHPT1, PIM3, PKIG, PLAAT3, PLAC8, PLCG2, PLD4, PLEK, PLP2, PMAIP1, PNISR, PNN, PNRC1, POLR2J3, POLR2L, POU2AF1, POU2F2, PPDPF, PPIB, PPM1K, PPP1CA, PPP1CC, PPP1R14B, PPP1R15A, PPP1R18, PPP1R2, PRDM2, PRDX2, PRDX4, PRDX5, PRDX6, PRKCB, PRPF38B, PRR13, PSAP, PSMB8, PSMB9, PSME1, PSME2, PTGES3, PTP4A2, PTPN1, PTPN6, PTPRC, PTPRE, RAB11FIP1, RAB1A, RABAC1, RAC2, RACK1, RALGPS2, RBCK1, RBIS, RBM3, RBM38, RBM39, RBM8A, RCSD1, REL, RER1, REX1BD, RGCC, RGS1, RGS19, RGS2, RHOG, RHOH, RIC3, RILPL2, RIPOR2, RNASE6, RNASET2, RNF149, RNF213, ROCK1, ROMO1, RPL10, RPL10A, RPL11, RPL12, RPL13, RPL13A, RPL14, RPL15, RPL18, RPL18A, RPL19, RPL21, RPL22, RPL23, RPL23A, RPL24, RPL26, RPL27A, RPL28, RPL29, RPL30, RPL31, RPL32, RPL34, RPL35, RPL35A, RPL36, RPL36A, RPL37, RPL39, RPL5, RPL6, RPL7, RPL7A, RPL8, RPL9, RPLP1, RPLP2, RPN2, RPS11, RPS12, RPS13, RPS15, RPS15A, RPS17, RPS18, RPS19, RPS2, RPS20, RPS23, RPS24, RPS25, RPS26, RPS27, RPS27A, RPS27L, RPS3, RPS3A, RPS4Y1, RPS5, RPS6, RPS7, RPS8, RPS9, RPSA, RRBP1, RSRC2, RSRP1, RTRAF, RUBCN, S100A11, S100A4, S100A6, S100A9, SAMD9L, SAMSN1, SARAF, SAT1, SBDS, SCAF11, SCGB1A1, SDC1, SDCBP, SDF2L1, SEC11C, SEC61B, SEC61G, SEL1L3, SELENOH, SELENOK, SELENOM, SELENOS, SELENOW, SELL, SERBP1, SERPINF1, SF1, SFPQ, SFT2D1, SFTPB, SH3BGRL, SIVA1, SKIL, SKP1, SLBP, SLC2A3, SLIRP, SMAP2, SMARCB1, SMCHD1, SMDT1, SMIM14, SNRPF, SNX2, SNX3, SOCS3, SON, SP100, SP110, SP140, SPAG4, SPCS1, SPCS3, SPIB, SQSTM1, SRGN, SRP14, SRRM1, SRRM2, SRSF2, SRSF5, SRSF7, SSBP1, SSR3, SSR4, STAT1, STK17A, STK17B, STK4, STMN1, STX7, SUB1, SWAP70, SYF2, SYPL1, TACC1, TAGAP, TAGLN2, TALDO1, TANK, TBC1D10C, TCF4, TCL1A, TCP1, THEMIS2, THRAP3, TLE5, TMA7, TMED10, TMED2, TMED4, TMEM123, TMEM14C, TMEM243, TMEM258, TMEM59, TMSB10, TMSB4X, TNFAIP8, TNFRSF13B, TNFRSF13C, TNFRSF14, TNRC6B, TPM4, TPP1, TPT1, TRA2A, TRA2B, TRAF3IP3, TRAF4, TRAM1, TRAPPC1, TRIM22, TRIM38, TRIR, TSC22D3, TSPAN13, TTC3, TUBA1A, TUBA1B, TUBA4A, TUBB4B, TXN, TXNDC17, TYROBP, UBA52, UBB, UBC, UBE2D2, UBE2J1, UBE2L6, UBE2N, UBXN1, UCP2, UGCG, UQCRQ, VAMP8, VASP, VIM, VKORC1, VPREB3, VPS37B, WDR74, WFDC2, XAF1, XBP1, YME1L1, YPEL5, YWHAZ, ZC3HAV1, ZFP36, ZFP36L1, ZFP36L2, ZNF331, ZNHIT1

Column: mmc5.xlsx-Table_S1-4_Myeloid_cells_DEG-Gene_name
Genes (761): A2M, ABCA1, ABCA12, ABCG1, ABHD5, ABL2, ACO1, ACOT7, ACP2, ACP5, ACTB, ADAM17, ADAM8, ADAM9, ADAMTSL4, ADAP2, ADGRE5, ADISSP, ADM, ADORA3, ADTRP, AGPAT2, AGRP, AHNAK, AK2, AKAP13, AKIRIN2, AKR1B1, AKR1C3, ALDH1A1, ALDH2, ALDOA, ALOX5, ALOX5AP, AMIGO2, ANAPC11, ANAPC16, ANXA1, ANXA11, ANXA2, ANXA5, AP1B1, AP1S2, AP2A2, AP2S1, APIP, APOC1, APOE, AQP3, AQP9, AREG, ARL4A, ARL4C, ARL5A, ARLN, ARPC1B, ARRDC3, ATF3, ATF5, ATOX1, ATP1B1, ATP2B1, ATP5MC2, ATP5ME, ATP5MJ, ATP6V1G1, AVPI1, B3GNT5, BASP1, BCAS2, BCAT1, BCL2A1, BEX3, BHLHE40, BHLHE41, BIRC3, BLVRB, BNIP3, BNIP3L, BSG, BST2, BTG1, BTG2, C19orf53, C1QA, C1QC, C1orf122, C1orf162, C1orf54, C3AR1, C5AR1, C6orf62, CACNA2D4, CALHM6, CALM3, CALR, CAMK1, CAPZB, CARD16, CARD19, CAST, CAT, CCL18, CCL2, CCL20, CCL21, CCL3, CCL3L3, CCL4, CCL4L2, CCL5, CCL7, CCND3, CCR1, CD14, CD151, CD163, CD300A, CD37, CD40, CD44, CD48, CD52, CD55, CD59, CD69, CD74, CD82, CD83, CD84, CD9, CD93, CDC42EP3, CEBPB, CEBPD, CES1, CHMP1B, CHP1, CIRBP, CKLF, CKS2, CLDN7, CLEC10A, CLEC12A, CLEC2B, CLEC5A, CLEC7A, CNPY3, COMT, CORO1A, COX20, COXFA4L3, CPE, CPM, CREG1, CREM, CRIP1, CSF1R, CSTA, CTNNB1, CTSA, CTSB, CTSC, CTSH, CTSL, CTSS, CTSV, CTSZ, CXCL1, CXCL16, CXCL2, CXCL3, CXCL8, CXCR4, CYB5R3, CYBB, CYFIP1, CYP27A1, CYRIB, CYSTM1, CYTH4, DAD1, DDIT4, DECR1, DEFB1, DHRS3, DIAPH1, DNAJB1, DNPH1, DOK2, DRAM1, DSE, DST, DUSP1, DUSP2, DUSP21, DUSP6, DYNLT1, EEF1A1, EGR1, EGR2, EIF2AK2, EIF4A3, EIF4EBP1, ELL2, ELOB, ELOC, ENG, ENO1, ENPP4, EPSTI1, EREG, ERO1A, ETHE1, EVI2B, EVL, F13A1, FABP4, FAH, FAM162A, FAM174C, FAM20A, FAM20C, FAM89A, FBP1, FCGR2A, FCGR2B, FCGR3A, FCN1, FDFT1, FDX1, FFAR4, FGR, FHL1, FKBP1A, FKBP5, FLNA, FLOT1, FN1, FNDC3B, FNIP2, FOLR2, FOLR3, FOS, FOSB, FPR3, FTH1, FTL, FUCA1, FYB1, G0S2, GADD45B, GADD45G, GALM, GAPDH, GBP1, GCHFR, GGA2, GIMAP4, GLA, GLDN, GLIPR2, GLRX, GLUL, GMFG, GPCPD1, GPD1, GPI, GPNMB, GPR183, GPR34, GPR84, GPX1, GPX4, GRB2, GRN, GYPC, H4C3, HCAR2, HCLS1, HCST, HDDC2, HERPUD1, HIF1A, HK2, HLA-A, HLA-C, HLA-DMA, HLA-DMB, HLA-DPA1, HLA-DPB1, HLA-DQA1, HLA-DQA2, HLA-DQB1, HLA-DRA, HLA-DRB1, HLA-DRB5, HM13, HMGA1, HMGB2, HMOX1, HPGD, HSP90AA1, HSP90AB1, HSPA1A, HSPA1B, HSPA6, HSPA8, HSPD1, HSPE1, HSPH1, ICAM1, ICAM2, ID2, ID3, IDH1, IDH2, IER2, IER3, IFI16, IFI27, IFI35, IFI44, IFI44L, IFI6, IFIH1, IFIT1, IFIT2, IFIT3, IFITM2, IFITM3, IFNGR2, IGFBP2, IGFBP7, IGSF6, IL10, IL1B, IL1RN, IL32, IL4I1, IL7R, INHBA, INSIG1, IRF1, IRF2BP2, IRF7, ISCU, ISG15, ISG20, ITGAM, ITGB2, JAML, JUNB, KAT8, KCNMA1, KCTD12, KDELR2, KLF10, KLF4, KLF6, KRT10, KRTCAP2, LAMTOR1, LAP3, LAPTM5, LCP1, LCP2, LDHA, LDHB, LGALS1, LGALS3, LGALS3BP, LGALS9, LGMN, LHFPL2, LILRB4, LIMD2, LIMS1, LIPA, LMNA, LPAR6, LPL, LRPAP1, LRRFIP1, LST1, LTA4H, LTB, LY6E, LY96, LYAR, LYST, LYZ, MACC1, MACROH2A1, MAF, MAFB, MANF, MARCKS, MARCO, MCEMP1, MCRIP2, MCUB, ME2, MEF2C, METRNL, METTL26, MGAT4A, MGST1, MGST3, MIF, MLPH, MME, MMP14, MNDA, MPC1, MRC1, MRPS6, MS4A4A, MS4A6A, MS4A7, MSR1, MT-ATP6, MT-CO1, MT-CO2, MT-CO3, MT-CYB, MT-ND1, MT-ND2, MT-ND3, MT-ND4, MT-ND5, MT1F, MT1X, MT2A, MTPN, MX1, MX2, MYADM, MYD88, MYL12A, MYL6, MZT2A, NAP1L1, NBEAL1, NCEH1, NCF2, NDNF, NDRG1, NDUFAF8, NDUFB11, NDUFC2, NECTIN2, NFKB1, NFKBIA, NFKBIZ, NIBAN2, NICOL1, NINJ1, NMB, NME1, NME4, NMI, NOP10, NOP53, NPC2, NPL, NR4A2, NR4A3, NRP1, NRP2, NT5C3A, NUP62, OAS1, OAS2, OAS3, OASL, OAZ1, OAZ2, OLR1, OSBPL11, OSCAR, OSM, OST4, OTUD1, P4HA1, P4HB, PABPC1, PAG1, PARP14, PCOLCE2, PDIA6, PDLIM1, PDXK, PEA15, PEBP1, PECAM1, PGAM1, PGK1, PHC2, PHLDA1, PHLDA3, PIK3AP1, PILRA, PIM1, PIM3, PKM, PLA2G7, PLAAT3, PLAU, PLAUR, PLBD1, PLD3, PLEK, PLEKHO1, PLIN2, PLP2, PLSCR1, PLTP, PMP22, PNPLA6, PNRC1, POLR1F, POLR2L, POR, PPA1, PPARG, PPIB, PPIC, PPIF, PPP1R15A, PPP4C, PPT1, PRCP, PRDM1, PSAP, PSMB9, PTGS1, PTGS2, PTMS, PTP4A2, PTPMT1, PTPN6, PTPRC, PYCARD, RAB11FIP1, RAB32, RAB5IF, RAC2, RACK1, RALA, RANBP1, RAP1B, RAP2B, RARA, RASGRP2, RASSF4, RB1, RBIS, RBP4, REL, RETN, REX1BD, RGCC, RGS1, RGS10, RGS11, RGS12, RGS2, RGS21, RHBDD2, RHOB, RIPK2, RMDN3, RNASE1, RNASE11, RNASE2, RNASE6, RNASEH2C, RNASET2, RND3, RNF149, RNF181, RNF213, RPL13, RPL22L1, RPL24, RPL29, RPL31, RPL35, RPL35A, RPL36, RPL36A, RPL37A, RPL41, RPLP0, RPS18, RPS20, RPS21, RPS26, RPS3A, RPS4X, RPS4Y1, RPS6, RPS7, RSAD2, RTN4, S100A10, S100A11, S100A13, S100A4, S100A6, S100A8, S100A9, S1PR4, SAMD9, SARAF, SAT1, SCARB2, SCD, SCGB1A1, SCGB3A1, SCO2, SCP2, SDF2L1, SEC11A, SEC61G, SELENOH, SELENOP, SELPLG, SERPINA1, SERPINF1, SERPING1, SERTAD1, SFTPC, SGK1, SGMS2, SH3BGRL, SH3BP5, SHFL, SHISA5, SIGLEC1, SIGLEC10, SIRPA, SIVA1, SLC11A1, SLC16A3, SLC1A3, SLC25A19, SLC25A37, SLC27A3, SLC2A1, SLC2A3, SLC2A5, SLC31A2, SLC39A8, SLC43A3, SLC7A7, SLFN11, SMIM14, SMS, SNRPD2, SNX10, SNX2, SOCS3, SOD2, SORT1, SP100, SPHK1, SPI1, SPN, SPP1, SPRED1, SRGN, SSB, SSR4, ST13, ST14, STAB1, STAC, STAT1, STX11, STXBP2, SVIL, TAGAP, TAGLN2, TAP1, TAX1BP1, TBC1D10C, TCEAL9, TCF7L2, TCN2, TFRC, TGFBI, TGM2, TGOLN2, THBD, TIMP1, TKT, TMA7, TMED5, TMEM123, TMEM167A, TMEM176A, TMEM176B, TMEM50A, TMEM51, TMEM70, TMIGD3, TMSB10, TMSB4X, TMT1A, TNF, TNFAIP3, TNFAIP8, TNFSF10, TNFSF13B, TNNI2, TNS3, TPI1, TPM4, TPT1, TRAPPC1, TREM1, TREM2, TRPV2, TSPAN4, TSPO, TTYH3, TUBA1C, TUBB6, TXN, TXNIP, TYMP, UBASH3B, UBB, UBC, UBE2L6, UCP2, UPP1, UQCR10, UQCR11, UQCRQ, VAMP5, VASP, VAT1, VCAN, VIM, VKORC1, VMO1, VSIG4, VSIR, WARS1, WSB1, XAF1, YBX1, ZEB2, ZFAND2A, ZFP36, ZFP36L1, ZNF331, ZNF385A

Column: mmc5.xlsx-Table_S1-4_Myeloid_cells_DEG-gene
Genes (751): A2M, ABCA1, ABCG1, ABHD5, ABL2, ACO1, ACOT7, ACP2, ACP5, ACTB, ADAM17, ADAM8, ADAM9, ADAMTSL4, ADAP2, ADGRE5, ADISSP, ADM, ADORA3, ADTRP, AGPAT2, AGRP, AHNAK, AK2, AKAP13, AKIRIN2, AKR1B1, AKR1C3, ALDH1A1, ALDH2, ALDOA, ALOX5, ALOX5AP, AMIGO2, ANAPC11, ANAPC16, ANXA1, ANXA11, ANXA2, ANXA5, AP1B1, AP1S2, AP2A2, AP2S1, APIP, APOC1, APOE, AQP3, AQP9, AREG, ARL4A, ARL4C, ARL5A, ARLN, ARPC1B, ARRDC3, ATF3, ATF5, ATOX1, ATP1B1, ATP2B1, ATP5MC2, ATP5ME, ATP5MJ, ATP6V1G1, AVPI1, B3GNT5, BASP1, BCAS2, BCAT1, BCL2A1, BEX3, BHLHE40, BHLHE41, BIRC3, BLVRB, BNIP3, BNIP3L, BSG, BST2, BTG1, BTG2, C19orf53, C1QA, C1QC, C1orf122, C1orf162, C1orf54, C3AR1, C5AR1, C6orf62, CACNA2D4, CALHM6, CALM3, CALR, CAMK1, CAPZB, CARD16, CARD19, CAST, CAT, CCL18, CCL2, CCL20, CCL3, CCL3L3, CCL4, CCL4L2, CCL5, CCL7, CCND3, CCR1, CD14, CD151, CD163, CD300A, CD37, CD40, CD44, CD48, CD52, CD55, CD59, CD69, CD74, CD82, CD83, CD84, CD9, CD93, CDC42EP3, CEBPB, CEBPD, CES1, CHMP1B, CHP1, CIRBP, CKLF, CKS2, CLDN7, CLEC10A, CLEC12A, CLEC2B, CLEC5A, CLEC7A, CNPY3, COMT, CORO1A, COX20, COXFA4L3, CPE, CPM, CREG1, CREM, CRIP1, CSF1R, CSTA, CTNNB1, CTSA, CTSB, CTSC, CTSH, CTSL, CTSS, CTSZ, CXCL1, CXCL16, CXCL2, CXCL3, CXCL8, CXCR4, CYB5R3, CYBB, CYFIP1, CYP27A1, CYRIB, CYSTM1, CYTH4, DAD1, DDIT4, DECR1, DEFB1, DHRS3, DIAPH1, DNAJB1, DNPH1, DOK2, DRAM1, DSE, DST, DUSP1, DUSP2, DUSP6, DYNLT1, EEF1A1, EGR1, EGR2, EIF2AK2, EIF4A3, EIF4EBP1, ELL2, ELOB, ELOC, ENG, ENO1, ENPP4, EPSTI1, EREG, ERO1A, ETHE1, EVI2B, EVL, F13A1, FABP4, FAH, FAM162A, FAM174C, FAM20A, FAM20C, FAM89A, FBP1, FCGR2A, FCGR2B, FCGR3A, FCN1, FDFT1, FDX1, FFAR4, FGR, FHL1, FKBP1A, FKBP5, FLNA, FLOT1, FN1, FNDC3B, FNIP2, FOLR2, FOLR3, FOS, FOSB, FPR3, FTH1, FTL, FUCA1, FYB1, G0S2, GADD45B, GADD45G, GALM, GAPDH, GBP1, GCHFR, GGA2, GIMAP4, GLA, GLDN, GLIPR2, GLRX, GLUL, GMFG, GPCPD1, GPD1, GPI, GPNMB, GPR183, GPR34, GPR84, GPX1, GPX4, GRB2, GRN, GYPC, H4C3, HCAR2, HCLS1, HCST, HDDC2, HERPUD1, HIF1A, HK2, HLA-A, HLA-C, HLA-DMA, HLA-DMB, HLA-DPA1, HLA-DPB1, HLA-DQA1, HLA-DQA2, HLA-DQB1, HLA-DRA, HLA-DRB1, HLA-DRB5, HM13, HMGA1, HMGB2, HMOX1, HPGD, HSP90AA1, HSP90AB1, HSPA1A, HSPA1B, HSPA6, HSPA8, HSPD1, HSPE1, HSPH1, ICAM1, ICAM2, ID2, ID3, IDH1, IDH2, IER2, IER3, IFI16, IFI27, IFI35, IFI44, IFI44L, IFI6, IFIH1, IFIT1, IFIT2, IFIT3, IFITM2, IFITM3, IFNGR2, IGFBP2, IGFBP7, IGSF6, IL10, IL1B, IL1RN, IL32, IL4I1, IL7R, INHBA, INSIG1, IRF1, IRF2BP2, IRF7, ISCU, ISG15, ISG20, ITGAM, ITGB2, JAML, JUNB, KAT8, KCNMA1, KCTD12, KDELR2, KLF10, KLF4, KLF6, KRT10, KRTCAP2, LAMTOR1, LAP3, LAPTM5, LCP1, LCP2, LDHA, LDHB, LGALS1, LGALS3, LGALS3BP, LGALS9, LGMN, LHFPL2, LILRB4, LIMD2, LIMS1, LIPA, LMNA, LPAR6, LPL, LRPAP1, LRRFIP1, LST1, LTA4H, LTB, LY6E, LY96, LYAR, LYST, LYZ, MACC1, MACROH2A1, MAF, MAFB, MANF, MARCKS, MARCO, MCEMP1, MCRIP2, MCUB, ME2, MEF2C, METRNL, METTL26, MGAT4A, MGST1, MGST3, MIF, MLPH, MME, MMP14, MNDA, MPC1, MRC1, MRPS6, MS4A4A, MS4A6A, MS4A7, MSR1, MT-ATP6, MT-CO1, MT-CO2, MT-CO3, MT-CYB, MT-ND1, MT-ND2, MT-ND3, MT-ND4, MT-ND5, MT1F, MT1X, MT2A, MTPN, MX1, MX2, MYADM, MYD88, MYL12A, MYL6, MZT2A, NAP1L1, NBEAL1, NCEH1, NCF2, NDRG1, NDUFAF8, NDUFB11, NDUFC2, NECTIN2, NFKB1, NFKBIA, NFKBIZ, NIBAN2, NICOL1, NINJ1, NMB, NME1, NME4, NMI, NOP10, NOP53, NPC2, NPL, NR4A2, NR4A3, NRP1, NRP2, NT5C3A, NUP62, OAS1, OAS2, OAS3, OASL, OAZ1, OAZ2, OLR1, OSBPL11, OSCAR, OSM, OST4, OTUD1, P4HA1, P4HB, PABPC1, PAG1, PARP14, PCOLCE2, PDIA6, PDLIM1, PDXK, PEA15, PEBP1, PECAM1, PGAM1, PGK1, PHC2, PHLDA1, PHLDA3, PIK3AP1, PILRA, PIM1, PIM3, PKM, PLA2G7, PLAAT3, PLAU, PLAUR, PLBD1, PLD3, PLEK, PLEKHO1, PLIN2, PLP2, PLSCR1, PLTP, PMP22, PNPLA6, PNRC1, POLR1F, POLR2L, POR, PPA1, PPARG, PPIB, PPIC, PPIF, PPP1R15A, PPP4C, PPT1, PRCP, PRDM1, PSAP, PSMB9, PTGS1, PTGS2, PTMS, PTP4A2, PTPMT1, PTPN6, PTPRC, PYCARD, RAB11FIP1, RAB32, RAB5IF, RAC2, RACK1, RALA, RANBP1, RAP1B, RAP2B, RARA, RASGRP2, RASSF4, RB1, RBIS, RBP4, REL, RETN, REX1BD, RGCC, RGS1, RGS10, RGS2, RHBDD2, RHOB, RIPK2, RMDN3, RNASE1, RNASE2, RNASE6, RNASEH2C, RNASET2, RND3, RNF149, RNF181, RNF213, RPL13, RPL22L1, RPL24, RPL29, RPL31, RPL35, RPL35A, RPL36, RPL36A, RPL37A, RPL41, RPLP0, RPS18, RPS20, RPS21, RPS26, RPS3A, RPS4X, RPS4Y1, RPS6, RPS7, RSAD2, RTN4, S100A10, S100A11, S100A13, S100A4, S100A6, S100A8, S100A9, S1PR4, SAMD9, SARAF, SAT1, SCARB2, SCD, SCGB1A1, SCGB3A1, SCO2, SCP2, SDF2L1, SEC11A, SEC61G, SELENOH, SELENOP, SELPLG, SERPINA1, SERPINF1, SERPING1, SERTAD1, SFTPC, SGK1, SGMS2, SH3BGRL, SH3BP5, SHFL, SHISA5, SIGLEC1, SIGLEC10, SIRPA, SIVA1, SLC11A1, SLC16A3, SLC1A3, SLC25A19, SLC25A37, SLC27A3, SLC2A1, SLC2A3, SLC2A5, SLC31A2, SLC39A8, SLC43A3, SLC7A7, SLFN11, SMIM14, SMS, SNRPD2, SNX10, SNX2, SOCS3, SOD2, SORT1, SP100, SPHK1, SPI1, SPN, SPP1, SPRED1, SRGN, SSB, SSR4, ST13, ST14, STAB1, STAC, STAT1, STX11, STXBP2, SVIL, TAGAP, TAGLN2, TAP1, TAX1BP1, TBC1D10C, TCEAL9, TCF7L2, TCN2, TFRC, TGFBI, TGM2, TGOLN2, TIMP1, TKT, TMA7, TMED5, TMEM123, TMEM167A, TMEM176A, TMEM176B, TMEM50A, TMEM51, TMEM70, TMIGD3, TMSB10, TMSB4X, TMT1A, TNF, TNFAIP3, TNFAIP8, TNFSF10, TNFSF13B, TNNI2, TNS3, TPI1, TPM4, TPT1, TRAPPC1, TREM1, TREM2, TRPV2, TSPAN4, TSPO, TTYH3, TUBA1C, TUBB6, TXN, TXNIP, TYMP, UBASH3B, UBB, UBC, UBE2L6, UCP2, UPP1, UQCR10, UQCR11, UQCRQ, VAMP5, VASP, VAT1, VCAN, VIM, VKORC1, VMO1, VSIG4, VSIR, WARS1, WSB1, XAF1, YBX1, ZEB2, ZFAND2A, ZFP36, ZFP36L1, ZNF331, ZNF385A
